Paper: PMC13577087
Source: Rummagene, which extracts columns of genes from supplementary tables. Genes are given as human symbols even where the study used another organism, and not in the table's order.

Column: v1.xml-Table_2-Target_gene
Genes (14): NCF1, KLKB1, HBB, OTOF, PCSK9, CCR5, HAO1, LPA, CEP290, VEGFA, TTR, DMD, ANGPTL3, MAP4K1
